Source: Rummagene, which extracts columns of genes from supplementary tables. Genes are given as human symbols even where the study used another organism, and not in the table's order.

Genes (42): MROH2A CNTNAP5 NR3C2 RIN2 LTBR GLMP MRGPRF SEMA3A SLC28A1 SMARCAL1 SGSM1 CDC42EP4 MDFIC2 COL27A1 IL16 IFNGR2 SULT1C2 OPCML CFAP77 PLEKHM2 DHRS3 FSTL4 CTNNA3 RGS6 SPACA3 BMS1 SCNN1A UBFD1 RP1L1 TMEM50B PLAA FBXL17 VHLL TRPV3 GRIA1 CELA2B CHD2 PTPRK FBLN2 CGNL1 NLRP13 GPM6A
Column: CAM4-7-240.nxml--Impacted_Gene
Caption: Germline DNA was obtained and SNP genotyping performed to yield 695,**2**  The seventy SNPs that defined AIA risk within the study population, and their possible functional relevanceCHD2CFAP77IL16PLAANR3C2BANF1P2LINC00882FSTL4LTBRSCNN1APTCHD1‐ASRP1L1OPCMLDHRS3CTNNA3LOC105378340LOC105374060FBLN2LOC105377150RORA‐AS1RORA*SGSM1CDC42EP4FBXL17TMEM50BIFNGR2PTPRKTRPV3SLC28A1SEMA3ANLRP13COL27A1RGS6CELA2BLOC105376002VHLLGLMPSMARCAL1RIN2SULT1C2CNTNAP5LINC00922LOC105371436SPACA3BMS1MRGPRF‐AS1MRGPRFC8orf37‐AS1PLEKHM2GRIA1CGNL1MROH2AGPM6AUBFD1ENSG00000253400ENSG00000242120ENSG00000260605

Paper: PMC5773952
